Paper: PMC8750876
Source: Rummagene, which extracts columns of genes from supplementary tables. Genes are given as human symbols even where the study used another organism, and not in the table's order.

Column: 12916_2021_Article_2193.nxml--Gene; 12916_2021_Article_2193.nxml--Gene_ensemble
Caption: In total, 3**1**  Instrument strength per cytokine in the cis-pQTL and cis-eQTL analysesENSG00000106366ENSG00000134259ENSG00000213927ENSG00000172156ENSG00000138685ENSG00000163739ENSG00000019991ENSG00000172349ENSG00000150782ENSG00000115008ENSG00000136689ENSG00000134460ENSG00000136244ENSG00000104432ENSG00000169429ENSG00000168811ENSG00000113302ENSG00000169245ENSG00000108691ENSG00000108688ENSG00000184371ENSG00000240972ENSG00000138755ENSG00000277632ENSG00000275302ENSG00000100311ENSG00000271503ENSG00000049130ENSG00000105472ENSG00000007908ENSG00000090339ENSG00000162692ENSG00000232810ENSG00000226979ENSG00000121858ENSG00000112715
Genes (36): CCL11, CCL2, CCL27, CCL3, CCL4, CCL5, CCL7, CLEC11A, CSF1, CXCL1, CXCL10, CXCL8, CXCL9, FGF2, HGF, ICAM1, IL12A, IL12B, IL16, IL18, IL1A, IL1RN, IL2RA, IL6, IL7, KITLG, LTA, MIF, NGF, PDGFB, SELE, SERPINE1, TNF, TNFSF10, VCAM1, VEGFA

Column: 12916_2021_2193_MOESM2_ESM.xlsx-S1_Source_of_GX-Unnamed_1; 12916_2021_2193_MOESM2_ESM.xlsx-S1_Source_of_GX-Unnamed_2
Caption: (NFBC1966) [14], the Cardiovascular Risk in Young Finns (YFS) study and FINRISK 1997 and **2**  Additional file 2. (Supplemental Tables): Supplementary Table 1. Sources of GX instruments per cytokine & genetic locus of cytokine. Supplementary Table 2. Genetic association estimates that were used in the MR analyses. Supplementary Table 3. Sources of GY instruments per cancer outcome. Supplementary Table 4. Genetic association estimates that were used in the MR analyses. Supplementary Table 5. Summary of the MR results based on the cis-pQTL instrument definition. Supplementary Table 6. Summary of the MR results based on the cis-eQTL instrument definition. Supplementary Table 7. Identification of druggable targets using publicly available repositories. Supplementary Table 8. Summary of epidemiological evidence linking prediagnostic cytokine concentrations to cancer risk. Supplementary Table 9. KeGG pathways in which significant cytokines are involved. Supplementary Table 10. Colocalization analysis. Supplementary Table 11a. Secondary cytokines associated with selected instruments, based on the gwas included in the study. Supplementary Table 11b. Secondary traits associated with selected instruments, based on a phenoscanner search. Supplementary Table 12a. Sensitivity analyses excluding potentially pleiotropic genetic variants. Supplementary Table 12b. Sensitivity analyses accounting for LD among genetic variants. Supplementary Table 13. Replication of the significant associations in the UK Biobank
Genes (48): CCL11, CCL2, CCL27, CCL3, CCL4, CCL5, CCL7, CD40LG, CLEC11A, CSF1, CSF3, CXCL1, CXCL10, CXCL12, CXCL8, CXCL9, FGF2, HGF, ICAM1, IFNG, IL10, IL12A, IL12B, IL13, IL16, IL17A, IL18, IL1A, IL1B, IL1RN, IL2, IL2RA, IL4, IL5, IL6, IL7, IL9, KITLG, LTA, MIF, NGF, PDGFB, SELE, SERPINE1, TNF, TNFSF10, VCAM1, VEGFA

Column: 12916_2021_2193_MOESM2_ESM.xlsx-S5_Summary_cis-pQTL-Supplementary_Table_5
Genes (17): CCL2, CCL27, CCL5, CCL7, CSF1, CXCL1, CXCL10, CXCL9, HGF, IL18, IL1RN, IL6, IL7, KITLG, MIF, TNFSF10, VEGFA

Column: 12916_2021_2193_MOESM2_ESM.xlsx-S7_Druggable_targets-Supplementary_Table_7; 12916_2021_2193_MOESM2_ESM.xlsx-S10_Colocalization-Table_S10i_Colocalization_cytokine_pQTL-_cancer_colocalization; 12916_2021_2193_MOESM2_ESM.xlsx-S10_Colocalization-Table_S10ii_cytokine_pQTL-_eQTL_colocalization
Genes (8): CCL27, CCL5, CSF1, CXCL1, CXCL9, IL18, MIF, VEGFA

Column: 12916_2021_2193_MOESM2_ESM.xlsx-S11a_Associated_cytokines-Unnamed_5
Genes (8): CCL2, CCL7, HGF, IL10, IL13, IL5, IL7, TNFSF10

Column: 12916_2021_2193_MOESM2_ESM.xlsx-S11a_Associated_cytokines-Unnamed_19; 12916_2021_2193_MOESM2_ESM.xlsx-S11a_Associated_cytokines-Unnamed_20
Genes (11): CCL2, CCL3, CCL4, CCL7, HGF, IL10, IL12A, IL13, IL5, IL7, TNFSF10

Column: 12916_2021_2193_MOESM2_ESM.xlsx-S12b_Sensitivity_LD-Supplementary_Table_12b
Genes (16): CCL2, CCL27, CCL5, CCL7, CSF1, CXCL1, CXCL10, CXCL9, HGF, IL18, IL1RN, IL7, KITLG, MIF, TNFSF10, VEGFA

Column: 12916_2021_2193_MOESM2_ESM.xlsx-S13_UkBioBank_replication-Supplementary_Table_13
Genes (9): CCL27, CCL5, CSF1, CXCL1, CXCL9, IL18, IL1RN, MIF, VEGFA
